Paper: PMC13762762
Source: Rummagene, which extracts columns of genes from supplementary tables. Genes are given as human symbols even where the study used another organism, and not in the table's order.

Column: v1.xml-Table_3-Item
Genes (11): KRT15 KRT9 KRT7 KRT14 KRT5 KRT17 KRT10 KRT4 KRT16 KRT1 KRT3
